Gene lists read by software from the paper's tables and supplementary files (Rummagene). Names were converted to human gene symbols, whatever the organism studied; row order is not kept.

Genes (666): AARSD1, ABCA7, ABHD11, ABHD14B, ABHD16A, ABTB1, ACE, ACHE, ACO2, ACOT2, ACP5, ACTR1B, ADAM28, ADAT3, ADIPOR2, ADIRF, ADORA2A, ADTRP, AFG2B, AGAP4, AGER, AIFM3, AKAP19, AKAP8, AKR7A2, ALAD, ALDH3B1, ALKBH7, ANAPC1, ANGPTL6, ANKMY1, ANKRD1, ANTKMT, AP2A1, APBA3, APH1A, APOC1, APRT, ARHGAP1, ARHGAP22, ARHGEF19, ARL2, ARMC6, ATP1B2, ATP2A3, ATP5F1D, ATP5MC1, ATPAF1, ATXN7L1, B3GAT3, BAALC, BANF1, BBS1, BCS1L, BLVRB, BORA, BORCS6, BPNT1, BRAT1, BRD3, BRI3BP, BTG2, BTN2A2, BTN3A2, C12orf57, C12orf75, C1orf159, C2CD2L, C6orf52, C8orf82, CA11, CACNB1, CAMK1, CANT1, CASP1, CASP9, CASZ1, CAVIN3, CBLN3, CBX8, CCDC134, CCDC157, CCDC167, CCDC24, CCDC28B, CCDC43, CCDC61, CCDC85B, CCL3, CCR10, CD1B, CD1E, CD247, CD320, CD52, CD99L2, CDT1, CEP152, CERCAM, CFAP410, CFAP70, CHMP7, CHPF, CHPF2, CHPT1, CHRFAM7A, CHRNE, CIART, CLDN7, CLIC3, CLTB, CLU, CMPK2, CNN2, CNP, COL1A2, COL9A2, COLGALT1, COLQ, COMTD1, CORT, COX8A, CPSF2, CPT2, CRAT, CRYAB, CSTPP1, CTC1, CTDSP1, CTPS1, CTTN, CYB561A3, CYB5B, CYP4F11, DBP, DCAF1, DCAF4, DCAKD, DCANP1, DCXR, DDAH2, DDX27, DECR2, DEDD, DENND4B, DGAT1, DGCR6, DGCR8, DHCR7, DHX57, DNAJB2, DNASE1L1, DNLZ, DNPH1, DOK2, DORIP1, DPH1, DPM3, DPP3, DUS3L, DUSP28, DUSP7, DXO, DYSF, E2F1, EBNA1BP2, ECI1, EEF1AKMT4, EEFSEC, EEPD1, EGFL7, EGR2, EIF2B5, EIF3C, EIF3K, EIF4ENIF1, ELMO1, ELMO3, ELOF1, ELP6, EML3, EMX1, ENDOG, ENHO, ERCC1, ESAM, EXOC3, F13A1, FAAP100, FAAP20, FAHD2A, FAHD2B, FAM110A, FAM110B, FAM114A1, FAM156B, FAM234A, FAM76A, FARS2, FBL, FBRS, FBXO2, FBXW10, FBXW5, FCER1G, FGD3, FGFR1, FGR, FHOD1, FKBP1A, FKBPL, FKRP, FLOT2, FLYWCH1, FLYWCH2, FPGS, FURIN, FXR2, GADD45G, GADD45GIP1, GALK1, GANC, GAS6, GBA1, GFOD2, GGA3, GIPC3, GIT1, GNB1L, GNG7, GOLGA1, GORASP1, GP1BA, GPD1, GPR153, GRIN2D, GRINA, GRN, GRWD1, GUCY1B1, GUK1, H4C12, H4C3, H4C8, HAGHL, HAUS4, HCFC1, HDGFL2, HDHD5, HEATR1, HEG1, HENMT1, HES1, HES6, HGF, HGS, HINFP, HLA-DMA, HLA-DPA1, HLA-DPB1, HLA-DQA1, HLA-DQA2, HLA-DQB1, HLA-DQB2, HLA-DRA, HLA-DRB1, HLA-DRB5, HPD, HROB, HS1BP3, HSF4, HSFX3, HSPBP1, HTR1D, HTT, ICAM3, IFITM3, IFT43, IGFLR1, IGHMBP2, IGLL5, IL17RA, IL18BP, IMPDH1, INKA1, INTS1, INTS13, IRF2BP1, ISG20L2, ISOC2, JHY, JMJD7, JTB, KANSL3, KCNAB2, KCTD18, KLHL12, KLHL17, KLHL2, KLHL35, KLHL36, KRI1, LAMTOR4, LARS1, LDHD, LHFPL5, LIN7B, LIPT2, LLGL2, LMBR1, LONRF1, LPL, LRG1, LRMDA, LRP10, LRRC45, LRRC8A, LSM4, LSM7, LTBR, LYPD3, MAGEH1, MAN2A2, MAPK12, MARCHF2, MARVELD1, MARVELD2, MAZ, ME3, MECR, METRNL, METTL17, MFSD12, MFSD2A, MICOS13, MIEF1, MISP3, MLEC, MMAB, MOAP1, MRI1, MRM1, MRPL24, MRPS12, MRTO4, MSRB2, MT1X, MTA2, MTLN, MUSTN1, MVB12A, MVB12B, MVD, MYBPC3, MYO19, MYO1F, MZF1, MZT2B, NAA38, NAB2, NAPEPLD, NBPF9, NCAPD2, NCAPH2, NDN, NDUFS7, NDUFV1, NELFB, NETO2, NEUROG3, NF2, NFKBIB, NICOL1, NISCH, NME3, NNAT, NOC2L, NPIPB12, NR1H3, NR2F6, NSMF, NT5DC2, NUDT14, NUDT16, NUDT17, NUDT8, NUP35, OIP5, ORAI3, OXLD1, OXNAD1, PARP1, PAX8, PAXX, PC, PCOLCE2, PCSK7, PCYT2, PDE6B, PDLIM2, PDXP, PDZD11, PDZD8, PELI3, PEX11A, PEX3, PFKFB4, PGP, PHB1, PHETA2, PHF5A, PIAS3, PIGV, PIN1, PIN4, PINK1, PLA2G4B, PLAT, PLAUR, PLEKHO2, PLPP1, PLPP3, PLPP6, PLSCR3, PLXNB2, PMPCA, PNPO, POLR1B, POLR1E, POLR3A, POLR3E, POLR3GL, POLR3H, POMGNT1, POP1, POU2F2, PPAN, PRAME, PRDM15, PREX1, PRICKLE3, PRKAG1, PRMT2IP, PRSS21, PRSS23, PRXL2B, PSKH1, PTGER2, PTGER3, PTGES2, PTGES3L, PTK2B, PTP4A3, PTPA, PTPN23, PTPRO, PWP2, PWWP2A, PWWP2B, PXMP4, PYCR3, QSOX2, R3HDM4, RAB3D, RAB40C, RANGRF, RARG, RARRES2, RBM10, RBM14-RBM4, REC8, REELD1, RELT, RFC5, RFLNB, RIC8A, RIMS3, RINL, RNF31, RNPEPL1, ROGDI, RPL12, RPP25, RPP25L, RPS4Y1, RRAS, RRP7A, RSAD1, RSAD2, RSBN1, RSPH9, RTL8B, RUSC1, RUVBL2, RXRA, S100A14, SAC3D1, SCARB1, SCARB2, SDC4, SDHAF1, SDHC, SDSL, SERINC2, SERPINF1, SETD4, SFXN4, SFXN5, SHISA5, SHKBP1, SIGMAR1, SLC15A2, SLC19A2, SLC1A4, SLC25A22, SLC26A2, SLC26A6, SLC29A3, SLC2A5, SLC35E1, SLC39A3, SLC39A4, SLC44A2, SLC52A2, SLC7A5, SLC7A8, SLX1A, SMG9, SMIM29, SNAPC4, SOX8, SPATA20, SPNS1, SPSB2, SRM, SSBP4, SSRP1, ST14, STARD10, STK16, STK25, STUB1, SUFU, TAF10, TAF1A, TBC1D2, TBCB, TBX21, TCAF1, TCOF1, TEF, TESK1, TEX261, TFIP11, TGM2, THTPA, TIFAB, TIMP4, TINCR, TIPE3, TM7SF2, TMED3, TMED9, TMEM109, TMEM116, TMEM134, TMEM160, TMEM183A, TMEM214, TMEM219, TMEM250, TMEM259, TMEM265, TMEM42, TMEM52, TMEM53, TMEM94, TMPRSS13, TMUB1, TNFRSF18, TNFRSF1A, TNFSF12, TNNT2, TNPO2, TONSL, TOR3A, TPCN2, TPRN, TPTEP2-CSNK1E, TRAF3IP3, TRAPPC5, TRAPPC6A, TREM2, TRIM39, TRMT10B, TRPC4AP, TSFM, TSNARE1, TSPAN4, TSR2, TTC23, TUBB3, TXNRD2, TYSND1, UAP1L1, UBALD2, UBE2L6, UBE2O, UBE2T, UBTD2, UBTF, UCP3, URB2, UROS, VAMP1, VMO1, VPS18, VPS33B, VPS4A, VWA5A, WDCP, WDHD1, WDR24, YIPF1, YIPF2, ZBTB39, ZBTB46, ZBTB9, ZFAND2B, ZFHX2, ZFTRAF1, ZKSCAN3, ZMIZ2, ZMYND10, ZNF142, ZNF160, ZNF205, ZNF250, ZNF260, ZNF274, ZNF275, ZNF282, ZNF296, ZNF362, ZNF398, ZNF408, ZNF415, ZNF449, ZNF487, ZNF525, ZNF526, ZNF528, ZNF563, ZNF582, ZNF593, ZNF649, ZNF692, ZNF71, ZNF76, ZNF768, ZNF773, ZNF792, ZNF852, ZSWIM3, ZSWIM4, ZWINT
Column: ADVS-10-2204544-s009.xlsx-DEG_Migrated-TRIM26
Caption: used as the starting material to collect RNA and perform RNA‐seq (Figure 4e,f; Figure **S1**)  Supplemental Dataset 1  Click here for additional data file

Genes (345): AAGAB, ABHD5, ACER3, ACTMAP, ADA, ADAM9, AHCYL2, AKR1B1, ALDH1A2, ANG, ANKRD37, AP3M1, API5, APPBP2, ARCN1, ARF4, ARFGAP3, ARHGEF1, ARHGEF17, ARL15, ASNS, ASPH, ATF2, ATG7, ATOSA, ATP1B1, ATP2C1, ATP6V1B2, ATP6V1H, BBS2, BHLHE40, BICD1, BMAL1, BPGM, BRD1, C1orf174, C1orf198, CA2, CAB39L, CALCOCO2, CARS1, CCDC126, CCL18, CCL5, CD164, CD36, CD40, CD58, CD80, CDKL5, CDKN2AIP, CGNL1, CITED2, CLEC2B, CLK4, CLP1, CNIH1, CNOT2, CNOT8, COPS2, CPQ, CRMP1, CSGALNACT2, CST1, CXCL1, CXCL8, DDX60L, DHX15, DHX34, DIPK1A, DMD, DMXL1, DNAJA3, DNAJB11, DNAJB9, DNAJC6, DOCK7, E2F7, EIF2A, EIF2AK3, ELAPOR1, ELMO2, EME2, EOGT, ERP44, ETS2, EZH2, FAM117B, FAM3C, FAM9C, FAS, FBXO28, FEM1B, FEM1C, FILIP1L, FLT3, FMN1, FMNL2, FMR1, FNIP2, FNTB, FRMD6, FSTL1, FTSJ1, GABPB1, GAD1, GAL, GBE1, GBF1, GBP2, GGH, GIMAP5, GLIPR1, GLMN, GNA11, GPAT3, GPR183, GZMA, GZMK, HEXA, HNRNPLL, HPRT1, HSD11B1, HSD17B4, HSPA13, HSPA2, HSPA5, IBTK, IFT140, IFT46, IL17RB, IMMP2L, ING3, IQCN, ITGA1, ITM2B, KANSL1L, KCNE1, KIFBP, KITLG, KLC1, KLC4, KLHL24, KYAT3, KYNU, L3HYPDH, L3MBTL4, LAMP2, LAPTM4A, LAT2, LCORL, LHFPL2, LIG4, LMBR1L, LMBRD1, LXN, MAN1A1, MAOA, MARCHF6, MAT2B, MATN2, MATR3, MBNL1, MBNL2, MBOAT2, MCOLN2, MCOLN3, MFAP3, MFSD11, MITF, MKLN1, MMP10, MOB1B, MORC3, MOSPD1, MRE11, MRPL50, MS4A4A, MSR1, MT-ATP8, MT-ND4L, MT-ND5, MUL1, MUS81, MYBL2, MYC, MYL12BP2, MYO1G, MYOF, MYZAP, NAMPT, NFIL3, NLRP1, NSG1, NUSAP1, NXT2, OAT, OPA1, OXER1, OXSM, PANK3, PAPSS2, PARP11, PARP14, PAXIP1, PDCD1LG2, PDCD4, PDE12, PEX13, PGM3, PGRMC1, PHF6, PIAS1, PIK3AP1, PIK3R3, PLA1A, PLEKHA5, PLK1, PLK2, PLXDC2, PPARG, PPP6C, PPT1, PRPS2, PSD3, PSEN1, PSMD10, PSMD6, PSTPIP2, PTGR1, PTHLH, PTPRC, PXYLP1, QPCT, RAB1A, RAB24, RAB5B, RABGAP1L, RAP1B, RARS2, RASA2, RASD1, RASGEF1B, RBBP4, RBFA, RCAN1, RCBTB2, RCL1, RECQL, REV3L, RHOBTB2, RINT1, RNF13, RNF19A, RTCB, RUBCN, RWDD2A, S100A3, SAMSN1, SART3, SCD5, SCFD1, SDC2, SDCBP, SEC23A, SERINC1, SFRP4, SGK1, SH2D1A, SH3KBP1, SIK3, SLAMF7, SLC17A9, SLC20A1, SLC25A51, SLC36A4, SLC38A2, SLC41A2, SLC5A3, SLCO4C1, SNAP23, SOAT1, SOD2, SPAG9, SPAST, SPIN1, SRPRB, ST3GAL6, ST7, STAG1, STAM, STK38L, STPG2, STXBP3, TANK, TCEAL9, TDRD7, TECTA, TEDC2, TEFM, TENT2, TEX10, TGFBR2, TGIF1, TGM1, TIGIT, TK1, TM9SF2, TMEM267, TMEM273, TNFAIP6, TPD52, TPP2, TPST1, TRIB2, TRIM2, TRIO, TTC39B, TTC8, TUT7, TVP23B, TYW1, UBD, UBE2H, UBOX5, WASL, WDR53, WDR73, WLS, YARS1, YTHDF3, ZDHHC6, ZFP62, ZMPSTE24, ZNF211, ZNF225, ZNF383, ZNF606, ZNF614, ZNF774, ZNF799, ZNF813, ZNF879, ZSCAN22, ZSCAN26
Column: ADVS-10-2204544-s009.xlsx-DEG_Non-migrating-MS4A14
Caption: used as the starting material to collect RNA and perform RNA‐seq (Figure 4e,f; Figure **S1**)  Supplemental Dataset 1  Click here for additional data file

Paper: PMC10015900
